Paper: PMC9218568
Source: Rummagene, which extracts columns of genes from supplementary tables. Genes are given as human symbols even where the study used another organism, and not in the table's order.

Column: Table_1.xlsx-Sheet1-gene
Caption: | log2 (fold change) | > 0.58, 207 differentially expressed genes were identified ( **Table S1**)  Click here for additional data file
Genes (188): ACP3, ACP5, ACSL5, ACY3, ADAM33, AEBP1, AKAP19, ALDH3B2, ALOX5AP, APOA1, APOC1, APOL1, B2M, BMP7, C2CD4B, C3, C7, CA12, CAPN6, CBR3, CCDC146, CCL20, CCL5, CD52, CD74, CDCP1, CDH6, CDKN2A, CENPW, CFB, CHI3L1, CHODL, CIITA, CLDN10, CLDN6, CLDN9, CLIP3, CNTFR, COL26A1, COL9A3, COXFA4L3, CRYAB, CSF1, CTSS, CXCL10, CXCL11, CXCL17, CXCL8, CYP4B1, CYP4X1, DACH1, DAPL1, EFS, ELAPOR1, EMX2, FAM171A2, FAM3B, FBN3, FBP1, FBXO2, FGF17, FGF18, FLNC, FXYD6, FXYD7, GAL3ST3, GBP3, GBP4, GJB1, GJC2, HIF3A, HLA-DMA, HLA-DOA, HLA-DPA1, HLA-DPB1, HLA-DQA1, HLA-DQB1, HLA-DRA, HLA-DRB1, HLA-DRB5, HMGA2, HOXD1, HP, HTATIP2, HTR3A, ICAM1, IDO1, IFI16, IFI27, IFITM1, IGF2, IGFBP5, IGLON5, IL4I1, KCNG1, LAPTM5, LCN2, LGR5, LHX1, LIX1, LRATD1, LRG1, LRRC55, LTBP4, LYZ, MCUB, MDFI, MFAP2, MFAP4, MFAP5, MFGE8, MICB, MT1A, MT1E, MT1F, MT1G, MT1H, MT1M, MT1X, MT2A, MUC1, MXRA8, NKAIN4, NNMT, NPY, NQO1, NR2F1, NTS, OAS2, OASL, PAEP, PALM, PCK1, PCSK1N, PDZK1IP1, PHOSPHO1, PIGR, PLAAT4, PNOC, POU2F3, PPP1R1B, PRELP, PRR15, PSMB10, PSMB8, PSMB9, RASL11A, RCOR2, RTP4, S100A7, S100A9, SAA1, SAT1, SCARF2, SCX, SECTM1, SERPINA1, SFN, SLC40A1, SLC44A4, SLC5A1, SNCG, SOSTDC1, SOX11, SPDEF, SPP1, SQOR, SST, ST6GALNAC1, TAP1, TCF7L1, TFRC, TGFB2, TMEM100, TMEM221, TNFSF10, TSPAN7, TTYH1, TUBB2B, TUBB4A, UNC5A, UPK2, VSTM2L, VTCN1, WDR86, WNT11, WNT7A, ZNF219
